Paper: PMC13735250
Gene lists read by software from the paper's tables and supplementary files (Rummagene). Names were converted to human gene symbols, whatever the organism studied; row order is not kept.

Column: mmc1.xlsx-Table_S4-Unnamed_5
Genes (454): ARHGEF10 SPAG16 EPHB1 DCAKD GPD2 STARD4 EDN1 RPL36AL ARAP1 SRGAP1 CDH4 TBC1D16 PTPDC1 PALLD SERPINB2 LRP8 ALK ABLIM2 APCDD1L MPPED1 ZBTB38 GPM6A ACOT7 TBC1D22A HEBP2 TF CSRP1 ZNF710 WDR70 EEFSEC PSD3 SOX9 EEIG1 CIT GALNTL6 NLRP3 SMYD4 CMTM3 TFAP2B CLEC16A SHB RGMA CELSR3 P3H4 ST3GAL3 VWA5B1 PCDHGB1 GPC6 MAP7 MAP4 ETV6 PLSCR1 ZNF727 HOXC6 MFAP1 NNMT IGSF21 C3 AGFG1 KIAA0753 ADIPOR2 DYRK1A ANTXR2 FAM167A BMPR1A CLDN1 NECAB1 TCAF1 PRKAR1B ANKRD28 JAK1 EFCAB13 PTPN6 LBH JAM3 NCOA4 SATB1 COL22A1 RYBP CAPN2 AK8 PFKP RPL23A CUEDC1 PTPRU ARHGAP44 ECE1 SPATA13 CA3 RECK LYPD6B DDIAS SPON2 ST6GALNAC2 SH2D4B INPP4B GLB1L3 TIMP2 DOCK5 PKD1L1 ITGB5 SLC47A1 IL18RAP CDC42EP3 CPD ALG9 XPO6 PLCH2 GLIPR1 THEM4 MAPK8 KDM2B ZDHHC4 SLC24A3 ANO6 PIGW TGFBR2 ELF3 KDM3A VANGL2 IFIT3 TRAK2 CATSPER2 QKI CH25H MDFI DLX4 MMP28 ALDH1B1 TSHZ2 SMOC2 EHD3 LPCAT1 SRGAP2 ELK3 SERINC5 PDE8A TIAM1 MATN2 PMEPA1 LHX6 KY PCDHGA4 ISL1 EGLN1 RASA3 MYO1B SUFU TMEM61 ATF6 RNF213 RIMBP2 ASPHD2 FRK CDH22 ABCA1 TRIB1 DPP4 TAOK3 AP3S2 CAMTA1 TSPAN18 AGRN SRCIN1 TSC2 NUP50 PLA2G4E PTPN1 RUSC2 LRCH1 PTPRN2 ALOX5 EVI5L GTF2F2 GRIK4 NPRL3 SIPA1L1 LPIN1 GZMB SYN3 PRSS22 HOXC4 TRIM44 NEDD4L MACROD1 MAP2 TNFAIP8 GJB6 FOXP1 SLC33A1 ANO4 BMP2K PTDSS2 PRKCE ELAVL3 GALNTL5 IGF2BP2 CNOT4 NEK6 ITIH4 DIP2C KREMEN1 RIC8B PPP2R1B FOXP4 CLIP4 EDARADD PTPRS OLFML2B ZNF385B LIMCH1 DOK7 LAMA2 ARHGAP24 PUS7 DBP EXT1 CENPP SLC27A1 MT1M MICAL2 NKX2-8 FBXL18 SS18L1 MTA3 HPS4 CSNK1E CYP4X1 KRTAP3-2 PFKFB3 FOXK2 PIK3R1 UNC45A FOXF2 MBD2 QTGAL PHKB KLHL29 SLC28A3 GNB1L BHLHE41 OGFOD3 SVOPL IL11RA MAP1LC3A RAB31 PLA2G6 SORT1 FBXO2 FSTL4 ZFHX4 TRIO CPXM2 BUD31 LDLRAP1 BICC1 RCAN1 NPTX2 CDH3 LRFN5 CD34 TSPAN2 KITLG LONP2 SH3TC2 RIN2 PELI1 AMPD2 NCOR2 UNC5CL KMT2C MAEA CAMK1G ARL4D DNAJC7 CEP83 HOGA1 PLXNA2 MAST4 SHROOM3 SIGLEC6 SYNE1 FGD6 GNG7 KLHL21 ZBTB16 FMNL3 PAPSS2 TCF7L2 P3H3 SVIL CELF1 ARHGEF17 CASP3 ASAP1 TECTA IDO2 OTULIN ACSS1 KRT13 UBTD2 MX1 CCDC88B RFTN1 IGF2R NUCB2 PDE4D DIXDC1 STX11 SIDT2 S100A14 KCNQ3 KATNB1 PKP4 CYGB PDZD2 CDK18 PAK4 TEX14 VPS13B CALM1 DAGLB MBP DCPS BDKRB1 ETS2 ARHGEF10L GPRIN2 EN1 CDH23 STIM1 LGSN ITGB6 CACHD1 SNX8 PHLDA1 SLC6A17 TRPS1 GPT2 WNT7A SLC5A11 IMPG2 EIF2AK4 RTN4RL1 SORBS1 XYLT1 SLC25A25 ROBO1 HOXA5 MAGOH OSBPL10 SDC2 ZNF155 GLT1D1 NEB ST6GAL1 ALDH3A2 CYP2W1 MALT1 LINGO4 MDGA2 PRICKLE2 LGR6 FHIP1A TSPAN10 MMP2 AKAP13 CDH1 USP3 EVA1C TNK2 KSR1 LRRC8D PEX14 MYBBP1A RNH1 NFASC ARL16 RGS13 FAM194C PLBD1 GATA3 HLCS SLC35H1 RGL1 AUTS2 BCKDK MLPH ABHD2 ABR SLC15A2 FPR3 LRG1 POLR2B IKZF4 PLIN2 WDFY1 MCF2L VOPP1 TNNT3 KIAA1614 MRPS33 BRAF ZFYVE28 ANPEP CAPN13 FAM120B PFN2 TNXB IL1R1 ARHGEF4 PDE1C ZSWIM5 NTM RHBDD1 DUSP5 IKBKE ARID5B AHNAK CHL1 SIAH1 TBC1D4 SERPINB7 USP29 ETS1 CORO7 ATP2C2 AKNA TNK1 ANO9 TNS3 CPQ TAP2 ACTN1 HOXC10 KCNK1 UBE3A NFIX PCDHB12 SRGAP3 FHDC1 SENP2 CDKL1 SNCB PHLDA3 MORN4 HOXC11 DACT2 PDE4B ATP6V0A4 GMIP ZNF556 LRIG1 ABT1

Column: mmc1.xlsx-Table_S6-Unnamed_1
Genes (312): ANTXR2 ADIPOR2 CDH1 MDFI PKP4 ARID5B CIT ECE1 JAM3 BDKRB1 ELAVL3 HPS4 LRRC8D PTPN1 FGD6 GPRIN2 CALM1 KREMEN1 TIMP2 P3H3 NPRL3 SRGAP3 WNT7A LHX6 SERPINB7 ATF6 FOXF2 EDN1 WDR70 ASAP1 IKZF4 ZFYVE28 OLFML2B OTULIN MAP2 LPIN1 DCPS ARHGEF10L FSTL4 NUP50 CCDC88B PHLDA3 SATB1 INPP4B CAPN13 GMIP EPHB1 PLBD1 PLIN2 KITLG AMPD2 DUSP5 UNC5CL RTN4RL1 P3H4 CLEC16A EGLN1 EIF2AK4 ARHGAP24 DPP4 GLB1L3 MACROD1 LRCH1 FAM194C BUD31 RIMBP2 CLIP4 JAK1 HLCS ASPHD2 TAP2 SENP2 FOXP4 BICC1 PLCH2 PLA2G4E GLIPR1 GNB1L RGMA TBC1D22A TCF7L2 GTF2F2 MORN4 IL18RAP PCDHGB1 DIXDC1 BRAF ABT1 TRIM44 MBP IGF2R FHIP1A GRIK4 KLHL21 TNFAIP8 ACSS1 CNOT4 DIP2C PPP2R1B ATP2C2 SMOC2 BMPR1A DLX4 ACOT7 LRIG1 CDH22 TNK1 RECK KLHL29 EVA1C NNMT SIAH1 MATN2 SVOPL TMEM61 STIM1 CSRP1 AGFG1 CDH3 ELK3 DBP SIDT2 ANPEP TNXB EEFSEC PDE8A TSC2 MT1M ANO6 ETS1 FMNL3 CPXM2 QKI ARHGEF17 RIN2 FPR3 CACHD1 PSD3 SYN3 NFASC TAOK3 GALNTL6 NUCB2 DCAKD CAMTA1 MTA3 LONP2 PDE4B EXT1 PFKP FOXP1 NCOA4 ITGB5 NCOR2 DAGLB PALLD CUEDC1 NEDD4L KDM2B IGF2BP2 RCAN1 LBH TRIO CENPP FRK SS18L1 PHLDA1 MPPED1 PTPRU ZSWIM5 MLPH C3 PIK3R1 UBTD2 PRKAR1B XYLT1 CDK18 PAPSS2 NFIX HOGA1 STX11 BMP2K CAMK1G NEK6 GATA3 SYNE1 DOCK5 ETV6 RFTN1 GPT2 SLC35H1 SLC28A3 AKNA PELI1 HOXC6 CDC42EP3 MMP2 ALK SPAG16 LGSN ARHGEF4 NTM AUTS2 RGL1 TSPAN10 RPL36AL TFAP2B ALG9 ALDH1B1 ZBTB38 RUSC2 RAB31 PEX14 LDLRAP1 SH3TC2 EN1 SERPINB2 FBXL18 FBXO2 POLR2B DYRK1A SPON2 CYGB DACT2 MX1 PTPDC1 CASP3 XPO6 TF ANKRD28 SRGAP2 CDH23 AK8 GNG7 SNX8 PFKFB3 SVIL ELF3 ALOX5 PLA2G6 SH2D4B CH25H CHL1 SUFU DOK7 CAPN2 CORO7 LGR6 LINGO4 OGFOD3 TBC1D16 CMTM3 MYO1B KCNK1 PDE4D RYBP HOXC4 CPD ACTN1 TNK2 PLSCR1 SERINC5 SHROOM3 MCF2L ST6GALNAC2 TIAM1 FOXK2 LYPD6B BCKDK AHNAK TCAF1 ITGB6 SNCB CLDN1 SLC6A17 UNC45A KMT2C WDFY1 EVI5L KCNQ3 MICAL2 S100A14 PCDHGA4 TECTA SOX9 MMP28 KATNB1 COL22A1 PTPN6 KRTAP3-2 PIGW HEBP2 RNF213 PTPRS PMEPA1 CA3 PAK4 MAST4 IDO2 CELF1 USP3 SORT1 TNS3 PDZD2 MFAP1 ZNF385B MAEA IL11RA SHB EEIG1 PFN2 TSPAN18
